Paper: PMC8080037
Gene lists read by software from the paper's tables and supplementary files (Rummagene). Names were converted to human gene symbols, whatever the organism studied; row order is not kept.

Column: fgene-12-635458.nxml--Gene_OMIM
Genes (30): MAOA, FGD1, HUWE1, RP2, TSPAN7, SMC1A, SYN1, KDM5C, SLC35A2, PQBP1, BMP15, PLP2, SYP, ZNF81, CCDC22, HDAC6, ZNF674, FTSJ1, PRAF2, CASK, NYX, IQSEC2, ATP6AP2, BCOR, NDP, KCND1, ZNF41, GRIPAP1, PHF8, SHROOM4
